Paper: PMC10970133
Gene lists read by software from the paper's tables and supplementary files (Rummagene). Names were converted to human gene symbols, whatever the organism studied; row order is not kept.

Column: genes-15-00294.nxml-Table_4-Genes
Genes (5): SLC27A4 DNAJC6 LEPR SPAG9 GNAL
